Paper: PMC8244251
Source: Rummagene, which extracts columns of genes from supplementary tables. Genes are given as human symbols even where the study used another organism, and not in the table's order.

Column: 12967_2021_2952_MOESM6_ESM.xlsx-TableS6-Unnamed_1
Caption: cluster-B in GSE39582 based on 539 metabolism-related genes (log-rank P-value < 0.05; Additional file **6**)  Additional file 6: Table S6. Survival-related metabolic genes used for unsupervised clustering in the GSE39582 dataset
Genes (530): LCMT1, STARD5, SGSH, POLR3K, ACOT9, SERINC1, ADH6, PTDSS1, LPCAT4, HPSE2, POLR1A, NDC1, EARS2, POLD2, RPP30, SRR, GCLC, POLE2, SHMT1, CYGB, QDPR, DGKZ, FABP1, GEMIN5, CPSF3, SRSF10, PPP2CA, TRMT61B, GNL3, NUP107, GHRL, RPL32, WARS2, CTU2, SMARCD3, B3GALT2, GNPNAT1, SLC5A6, SMPD2, NME1, CYB5A, DGKE, POLR1E, CRLS1, MCCC2, EXOSC9, RPS25, SEPSECS, GLS2, PSMF1, PIGM, PHAX, DHCR24, CYP2A13, GSTM4, POP7, SLC6A7, CHST15, NANS, DHX37, GART, TPI1, ACTR3, ERI1, CWC27, PLA2G4D, CYP2S1, LSM11, PIP4K2A, PSMC5, PUS7, SDC1, IDH2, PSMD11, HMGCR, SDSL, DHFR, ITPK1, PCBD1, NUP43, ALDH3B1, SLC22A3, ABCC1, SLC25A10, PPCDC, PTGIS, ALDH1L2, RPL41, ADAMTS9, GMPS, PAFAH1B1, AIMP2, STARD7, RPS27, RIOK3, SPON1, LIAS, MTHFD2L, IDH1, GNB3, PDSS2, UTP20, RRP9, PANK1, PSMD9, NUP85, GDPD1, FITM2, RPL29, PLEKHA2, DPEP3, NOTCH4, GPAM, MTHFD1, PLCH2, CYP1B1, NUDT10, SNRNP35, NOS2, CHSY3, MOCS2, GEMIN7, GUCY2C, CA14, TXN2, DCTPP1, QTRT1, PTPMT1, TECR, KHK, NOP14, ALDH2, AK8, ACP3, SHPK, CAPN10, NUDT5, CSTF3, CTRB2, LPCAT3, GAPDH, FTSJ3, GAA, POLR3A, ASL, OSBPL10, HEXA, SNRPB, CERS2, ASRGL1, SGPP2, CA6, DDX20, SLC37A4, PSMC2, SNRPA, ARSI, AOC3, IVNS1ABP, GGCT, GPI, STX1A, NOB1, PSTK, PIGN, HACL1, CKB, ALG1, MTMR12, SFTPC, NOL11, DBI, MPHOSPH6, NPL, PSMB10, GEMIN4, MARS2, RDH11, ADHFE1, PCSK1, HSD17B14, NUDT13, RPS28, LSM5, LYVE1, CYP27B1, PIP5K1B, ALG8, IQGAP1, HSD17B10, MCAT, CD36, TK1, GGT6, ATIC, GCLM, PLCE1, ARF1, ADAMTSL3, PXMP2, OGDHL, CACNA2D2, IMPDH2, NPR1, NUP205, INHBB, WDR4, FABP5, FMO5, PSMD6, ALKBH8, PSMD3, HES6, GPX2, ABAT, SLC25A11, MPC2, LAP3, NUP37, RFT1, TSLIG3B, EFTUD2, MINPP1, NME6, ANP32A, ACSS2, SLC25A15, NOTCH2, ACOT7, VKORC1L1, CBR4, RPS27A, LMCD1, NSUN2, NOS1, GATA6, CHPT1, SUOX, MED9, METTL2B, UTP18, GCDH, FMO2, HNMT, PPP1CA, DDHD1, ALOX12B, ACP1, VCAN, EXT1, GTF2F1, PPARGC1B, COQ2, GSR, PLD2, SLC27A1, NUP35, RUFY1, METTL1, NOL9, PIPOX, GPC4, ACSM1, CERS6, PHYKPL, LIPG, PSMB3, HNRNPM, ADSL, SLC2A1, LSM7, POLD1, CD320, ADIPOQ, CS, ACY3, POLR2E, ITLN1, ABCD4, METTL6, GGT1, PSMD1, GOT2, PRIM1, PRELP, DDC, EXOSC7, MAPKAPK2, DDX49, GMDS, PLA2G12A, ALYREF, THRAP3, ADIPOR1, ACAD8, CHPF, NUP62, NT5E, ALDH5A1, TTPA, PPP1CC, PSMB2, PUS1, ELAVL1, ACACA, NHP2, ASPNAT, MMACHC, FAR2, ATP6AP2, PSMD14, IMPA2, SEH1L, POLA2, DIMT1, ST6GALNAC1, FBP2, PIK3CB, FUT5, DDX52, PAFAH1B3, GSS, FA2H, THSD4, MPST, DGUOK, SLC27A2, DHTKD1, CYP2D6, PLRG1, TRMT10A, SNRNP25, RPS4Y1, SRRM1, PRODH2, RPIA, GNGT2, SLC2A3, DLD, ADAMTS2, PMM1, PAFAH2, SNRPB2, CSTF1, MAT2B, ALG9, ADH5, PSMA2, CRAT, CYP2J2, PRPF19, ACSL5, NFS1, TPH2, AADAT, HMBS, PSPH, UTP15, PFAS, PRPS1L1, LCLAT1, DEGS2, NPR2, ZDHHC2, FAHD1, CHST1, ZFP36, ACAT2, DDX46, CSTF2T, RTCB, LSM3, PSMA5, PAICS, ELOVL7, CNOT6L, COQ7, WDR3, ADAMTS1, SF3A2, THSD7B, CNOT1, WDR36, PTGES3, AHR, WDR43, FBL, PDK4, RRM2, TRMT1, LDLR, ODC1, AGMAT, SNRPD3, SPTLC3, PRPF38A, ADAMTS4, HAS1, CDX2, SEC23A, PIK3R1, ADRA2C, RPS15, DHODH, SLC22A5, WDR18, CNOT10, PSMB8, POLE, HADH, PPAT, OCRL, MUC16, WBP11, POLR2I, PDP2, RIOK2, NUDT19, RPP40, ADAMTS6, CHDH, NOSIP, ARSB, AHCY, HSD17B4, WASL, DHCR7, ACADSB, GCAT, CYP7B1, EXOSC2, PIAS4, COQ3, PITPNM2, SEMA5B, XYLT2, NUDT1, SERINC5, TRNT1, TGS1, TPTE, GLYCTK, GAR1, PFKFB3, GUCY1A2, ACOX2, NCBP1, PES1, CMPK2, GLCE, GSTM5, SLU7, PMM2, VKORC1, DHX15, POMT1, PLCB4, UBIAD1, MARCO, MDH2, PDHX, ADAMTS16, FABP4, TKT, RPP38, PDE6G, DCT, THG1L, PAOX, AMD1, FUT4, ANGPTL4, MTMR4, CPT2, G0S2, RAPGEF3, AK9, STARD10, NOC4L, NMRAL1, POP5, RPLP0, NANP, FCF1, ADORA2B, AMACR, SLC44A3, BCKDHB, PSMA7, CKMT2, ADAMTS18, KDSR, IDH3B, PLCD4, CCDC59, FIP1L1, GPX3, TXNL4A, HSD11B2, ADCY4, TST, AWAT1, CROT, MSMO1, GAMT, CA7, MED17, PLB1, TPRKB, GALK1, FOLR2, PGP, DDX39A, CRYM, ELOVL6, MOGS, L2HGDH, ARG2, PGS1, CD2BP2, THRSP, ACOX3, POLR2J2, IDS, MGST3, PSME1, HIBCH, POP1, SNRPF, SLC5A5

Column: 12967_2021_2952_MOESM5_ESM.xlsx-supplementtable2-Unnamed_1
Caption: that retrieved from previous study [23, 24] (Additional file 4: Table S4; Additional file **5**)  Additional file 5: Table S5. Immune-related pathways and corresponding gene signatures
Genes (1305): DEFB132, IL27, AGTR2, DEFB121, SLPI, PDGFB, KRAS, CMTM3, FGF1, STC1, EED, CGB8, ACTA1, PPBP, STING1, RFXAP, IL22, TNFRSF6B, IL33R, SEMA7A, INSL5, CGB7, GKN1, IL20RB, NR1D2, IRF7, NOX1, REG3G, SCG2, RBP5, IFNAR1, TRH, STAT3, TMSB15A, PDGFA, NR3C1, PIK3R3, FGF12, CALCR, RFX5, GNRHR, IFNA21, RNASE2, IL23A, MASP2, IDO1, ESRRB, PLXNB2, EBI3, KDR, GIP, C3AR1, ICAM1, DEFB104B, OBP2A, CDH1, PLCG2, ACO1, GDF9, AVP, IL17RC, PTGER2, ADM, PLXNA2, PRF1, CD8A, IL13RA1, JUN, SLC11A1, IREB2, IL17C, IGF2, VIPR1, PRKCG, TAP2, IL33, RHOA, CCL22, DEFB115, CD3D, TNFSF9, PPP4C, HMOX1, S100A14, SLIT1, VEGFB, LGR6, DEFB124, HTR3E, ZC3HAV1L, IFI30, IAPP, MAVS, NOD1, VCAM1, PPARG, PRLH, PI15, SBDS, PML, GDF6, IKBKE, APOH, FGF20, KIR3DL1, CMTM1, IL25, CGA, SEMA4F, IL17F, S100A7A, CCL7, ADIPOR1, CCR1, TFRC, HLA-E, HTR3A, SOCS1, FPR2, IL11, GRB2, CXCR4, PSMC3, SH2D1B, CCR10, LEFTY1, NR5A1, CD22, GALR2, ADAR, HDGF, IFNG, TNFRSF10B, HLA-DQA2, CXCL5, CXCL13, COLEC12, HTN3, NGF, BMP6, OPRD1, NR2E3, ERAP1, TNFRSF10D, PRL, FGF7, LCN1, NR6A1, IL16, IL2, ACVR2A, GDF2, MAPK3, CTSS, ECD, RAET1E, CTLA4, TGFB1, BMP2, S100A2, PSMD3, CCL5, CHGA, CORT, DEFB103A, SCTR, MMP12, C8G, NTF4, PPARA, TNFSF13B, GDF10, PGC, CX3CR1, BRD8, PSMD11, VAV1, SH3BP2, IL18, AGTR1, TLR2, HLA-B, MUC5AC, PNOC, ISG15, IRF5, SH2D1A, LCN15, NR2C1, TNFSF18, IFNGR1, ANGPTL7, IL2RA, LCN10, NGFR, BRAF, APOBEC3A, STAB2, MTNR1A, IL23R, INHBE, FGFR2, UCN2, ZAP70, ULBP2, PTPN11, CMTM2, ACVR1C, APOBEC3C, ROBO1, RXRG, LBP, CMTM6, GPR32, TAPBPL, CMTM8, FGF16, SEMA6C, KIR3DL3, TGFBR3, ADA2, TEK, GDF11, NFATC3, CASP3, DCK, CCL16, PSMB8, HCK, XCL2, PIK3R2, DEFB113, MIF, FGFR4, PIK3R5, GALP, MC3R, NR1H2, SAA2, TNFRSF12A, DLL4, DMBT1, HLA-DMA, DEFB105A, NOX5, CCK, CHUK, LACRT, HLA-A, INHBB, TNFRSF10A, NR5A2, INSL3, CYBB, PDGFRA, IFNA17, HLA-DOB, MAP2K1, DEFB104A, MPL, PTH, FGFR3, LANCL1, CYSLTR1, FGF23, IL24, GREM1, DEFB110, GHRL, EDN1, APLNR, CCL1, RNASE7, PIK3CG, OSMR, LAT, WNT5A, LTF, S100A1, SEMA6A, MC2R, KL, RBP2, TNFRSF11B, EPGN, FLT1, HAMP, OSM, ESR2, CRLF3, AMELX, ELAVL1, PSMD8, MET, BMP8B, PSME3, PLAUR, TNFRSF1A, SLIT2, MBL2, SRC, SDC3, PTK2, CAMP, IFNA5, MICB, IFNA16, PSMD2, TRIM5, CCL3, CSF3R, NR2F1, HSP90AA1, DEFB129, AKT3, AGT, INPP5D, HTR1A, SCT, IL19, TMSB15B, KIR2DL3, LCP2, CCL17, PRLR, NOS1, C5AR1, PSMD4, CNTFR, NFATC2, SFTPA1, S100A16, HSPA1B, TNFRSF19, CBLC, FAM3C, HJV, AVPR1B, LTBR, CREB1, ACVR1B, SOS1, HLA-DQA1, S100A7, ELANE, CD3E, F2RL1, MC1R, FSHB, VAV3, ADCYAP1R1, PSMD14, NLRX1, HCST, HSPA6, CCL21, SFTPD, S100G, FYN, NR0B2, NEO1, GAST, PRDX1, RORC, INSR, PTGFR, RIGI, DEFB119, LMBR1, NPPB, NR4A3, MAPT, NRTN, BMP8A, DEFB105B, CXCR5, NFKBIB, HDAC1, VGF, CSH1, AZU1, INSL6, KIR2DL1, NMBR, CDC42, IL6, AMH, TNC, S100A5, CSF3, NRAS, MICA, SEMA3D, LTA, GPR33, FGA, PGR, IL21, NCK1, OGFR, KIR2DL4, IL13, LEP, HGF, PLAU, PAK1, JUND, CD70, TPT1, CGB1, S100A13, OSTN, CSF2, S1PR2, PTAFR, IRF3, SYK, BIRC5, DEFB106A, SFTPA2, TMPRSS6, PGLYRP4, INHA, CD4, TNFSF8, CSF1, TAFA3, APOM, EGFR, JAK1, PAEP, SEMA3E, IL17RB, OASL, S100Z, VEGFA, OPRL1, SORT1, THBS1, BMP5, RARB, RLN1, TAFA2, TNFRSF13C, IL1B, LGR5, CYLD, THPO, LMBR1L, LYN, IL10RA, NOX4, CD48, MLNR, NR1D1, RSAD2, PTX3, CR2, GHRH, TAFA4, NFYB, AMBN, GMFG, CTSB, FPR1, S100A3, ARRB1, TNFSF13, GPHA2, IL10, CST4, CD81, PPARD, NDRG1, TNFRSF11A, CCRL2, CD1B, CXCR3, IFNA10, ENG, FGF2, IKBKG, PSMD13, ANGPTL6, FASLG, TNFRSF4, LYZ, IL17D, S100A11, CHIT1, PPP3R2, DEFB112, IFNB1, HLA-DRA, CBL, ARAF, IL12RB1, MAPK8, NFKBIE, AP3B1, APOBEC3G, NPFF, NPY, DEFA5, SEMA4D, SEMG2, RLN3, CNTF, MAP3K14, IL21R, LTB, SYTL1, CD1E, RXRA, FAS, BMP4, CXCL1, RAC1, LCN8, NR0B1, CANX, LALBA, BMP10, SEMA3C, SLC29A3, TYK2, PPP3R1, CTF1, PDGFRB, ALB, CAT, PTGS2, FCGR2B, TLR4, PLA2G2A, FGF11, CLCF1, TYMP, S100B, ADRB2, BPHL, STC2, PROK2, ACTG1, DEFB107B, IFIH1, MCHR1, IFNGR2, GCG, CCR6, EPOR, IFNW1, S100A6, DEFB114, CMKLR1, SPP1, TRAF3, DKK1, IL5RA, FGF10, RELB, PTN, SEMA6B, POMC, RORA, ITGAL, TANK, ERAP2, CRABP1, DEFB103B, RXFP1, ADIPOQ, IRF9, IGF1, BMP1, SSTR1, MTNR1B, IL34, CETP, IL27RA, IL32, MARCO, TAP1, AGER, RAF1, CCR5, CBLB, GDF5, ANGPTL1, PLXNA1, IL17RA, TRPC4AP, TFR2, TNFRSF13B, TNF, IFNA7, ANGPTL2, ARG2, MALT1, PRLHR, BCL3, TNFRSF14, BPI, CCL11, FGF9, TNFSF4, MAP3K8, FGF6, S100A9, PSMC6, TIE1, TAFA5, CD247, CELA1, HSPA1A, GNLY, FABP9, GDF7, ANGPTL4, IFNA1, SSTR5, NFKBIA, MMP9, HLA-DPA1, CSHL1, PSMD6, TLR1, LTBP3, SEMA4A, IL4R, ESRRA, CXCR6, IL17B, RXFP2, NODAL, AKT1, LPA, LCNL1, TGFA, CCR4, EDN2, CGB2, CXCL10, ELN, NR2F2, TLR3, SERPIND1, LIF, NFAT5, VEGFC, CD40LG, ICAM2, PTPRC, S100P, LRSAM1, IL22RA2, IL15RA, IL5, TSHR, LHB, ULBP3, LCN12, IL3RA, PSMD7, KLRK1, CD79B, CD79A, GHSR, SOS2, PRDX2, NCR3, S100A12, SEMA5A, BTK, KLRC2, ACVR2B, LECT2, CRHR1, LTB4R, TMSB4Y, PLAAT4, APOD, TLR8, IFNA2, TNFRSF18, EDNRA, CCL4, SEMA3B, PI3, KLKB1, FCER1G, CXCL14, LIMS1, IL4, TGFBR2, CSF1R, PTGDS, HLA-G, FCGR3A, SLC40A1, AZGP1, COLEC10, IL1R1, IL18R1, RASGRP3, ZC3HAV1, ADIPOR2, FGF22, VIP, OAS1, AVPR1A, PSMC2, MR1, NPPC, NPPA, RXFP3, RAC3, SSTR2, PDGFC, IFNK, FGF13, HTN1, DEFA4, AMHR2, KCNH2, GNAI1, TNFRSF17, PPY, HTR3D, CRIPTO, BST2, CLEC11A, OBP2B, FGFRL1, GRN, RARA, AEN, APOBEC3H, PIK3CA, TGFB2, CCN2, FCGRT, CD209, NPR3, TK2, TLR7, LTB4R2, PRKCA, PIK3R1, CCN1, AHNAK, IL17RE, NR1H4, ISG20, OXT, IL12B, SPAG11B, DUOX2, IFNA4, UCN, DEFA1, KITLG, TNFRSF10C, NEDD4, PROCR, NR1I3, EREG, GFAP, INSL4, NRG3, EIF2AK2, HFE, IL2RG, FGF18, OGN, SHC4, SP1, IL9R, PCSK2, NCR2, TCF7L2, PCSK1, PSMD10, INS, CCL24, DEFB126, TGFBR1, PDYN, FAM3B, ESR1, TNFRSF1B, FGFR1, HLA-DRB5, AQP9, CER1, CCL19, NDP, IL20, CXCL2, VTN, RETN, PSPN, HSPA8, CXCL9, SDC2, CRLF2, IL18RAP, CALCA, CRHR2, PGF, RNASE3, TUBB3, IL6ST, PDIA2, PLXNC1, PTPN6, MIA, FGR, FCN2, JAG2, TXK, IL1A, RAET1L, EPO, TNFRSF8, PIK3CB, IL31RA, PTH1R, DEFB1, PTHLH, HLA-DOA, HTR3C, CGB5, PDCD1, NRP1, IFNA8, TRIM27, FLT4, NOS2, VDR, KIR3DL2, CRIM1, IL9, SAA1, TRIM22, PPP3CB, GSK3B, GUCA2A, LCN6, CHGB, NR2F6, MCHR2, SOD1, DEFB136, S100A8, SEMA4B, RABEP1, PLXND1, MX1, HBEGF, GNRH1, ISG20L2, NR4A2, FABP6, FGF19, R3HDML, GH2, TSLP, ECPAS, NRG1, GZMB, DEFB125, LHCGR, PDGFD, SEMA3F, DEFB106B, ESRRG, PTH2R, IL38, PGLYRP2, IL6R, CD28, HMGB1, ANGPTL5, PAK3, IL12A, TACR1, PTGDR, LCK, IL13RA2, S1PR1, OPRM1, CCR8, PTGER4, IRF1, CRP, CD40, BMP3, PMP2, PSMC5, AR, GNRH2, MSR1, PLXNB1, SDC4, RETNLB, CD320, MUC4, FLT3, CCL3L3, FURIN, KLRD1, SHC2, MASP1, PTGER1, CCL20, BMPR1B, CXCL17, OPRK1, XCR1, PDGFRL, HNF4A, CALCB, KNG1, FGF3, PSMC4, ITGB2, ADM2, DEFB108B, NCR1, GRP, PSMC1, CRH, TAC1, TCHHL1, CCL26, AKT2, GALR3, UNC93B1, BMPR1A, CALR, DEFB123, CRABP2, UTS2, A2M, ANGPT4, CARD11, BCL10, PGRMC2, CHP2, PF4, NTF3, PRKCB, DEFB131A, GLP2R, ZYX, ACVRL1, TOR2A, DCD, FABP2, SCGB3A1, NFKBIZ, IL7R, CRLF1, PTK2B, FOS, WFDC2, HLA-DRB1, IL10RB, PAK4, NUDT6, ADRM1, AREG, GPI, FABP5, TPM2, OXTR, SLC10A2, ILK, NTS, JAK2, HLA-DMB, VIM, HSPA1L, FCGR3B, NR3C2, FGF4, HLA-DPB1, VIPR2, NFATC4, DDX17, HLA-C, CCL18, DUOX1, UMODL1, JAG1, HTR3B, GPHB5, INS-IGF2, CXCL11, IL1RN, IFNA14, CCR9, CCL2, PAK6, TEC, TNFSF15, ESM1, CLEC4M, SKIC2, LILRB3, LTBP1, XCL1, FGF14, MSTN, PLCG1, NCK2, UBXN1, FABP7, DEFB118, NPR1, CD72, KLRC1, GMFB, FSHR, CXCL12, RAC2, SHC3, ITGAV, NOD2, ROBO2, FGF21, HSPA2, PDK1, CALCRL, PGLYRP1, TAFA1, BTC, RNASEL, CSF2RB, NR1I2, SLC22A17, IL7, CCL28, IL22RA1, HRG, CIITA, FIGNL2, TNFSF14, NENF, EDNRB, RBP1, RFXANK, NRG4, CD74, NMB, IL15, NOX3, BMPR2, PSMD1, PLXNA4, CD19, CCR3, DEFB130A, SHC1, CMTM4, CCL4L2, TNFRSF21, HNF4G, TMSB10, TXLNA, RXRB, PSME2, GDF15, NR1H3, PDIA3, INHBC, IL1R2, LGR4, NR4A1, GHRHR, IL17RD, TGFB3, ARTN, ICOS, SEMA3G, AVPR2, LTBP4, IFNAR2, APOBEC3F, SEMG1, CSPG5, PIK3CD, ADRB1, CXCL3, IL26, CMA1, B2M, TRHR, TNFRSF9, ROBO3, RBP7, SERPINA3, RABEP2, PMCH, LCN2, CD1A, TBK1, GDF1, ABCC4, TNFAIP3, ITK, S100A10, IL3, PF4V1, LGMN, RORB, IFNA6, CKLF, IGF2R, CCL8, LCN9, BDNF, SST, DES, FLT3LG, TYROBP, CTSE, FGF17, IL2RB, CCL15, PLXNB3, RARG, DEFB128, C5, SDC1, DEFB134, SEMA5B, CMTM5, DEFA3, NRP2, CLDN4, NRG2, CD3G, EDN3, HSPA4, CXCL16, CD8B, GDNF, MAP2K2, CX3CL1, ANXA6, PPP3CA, SEMA6D, WFIKKN1, LEPR, LRP1, PSME1, ORM1, LEFTY2, IL1RAP, DEFB116, TNFSF10, SPINK5, PLTP, NR2E1, RAET1G, MC4R, TG, CCL23, MX2, OLR1, BMP15, IFITM1, CSH2, NFYA, TAPBP, GBP2, CCL27, PGLYRP3, CTSG, SLURP1, DEFB107A, SEMA4C, CXCL6, ULBP1, SECTM1, CSF2RA, BID, GLP1R, NFYC, BECN1, CACYBP, CSK, HSPA5, FABP3, SPAG11A, GDF3, KLRC3, RBP4, TINAGL1, VAV2, FABP12, TSHB, GCGR, HLA-DQB1, GHR, MPO, PTH2, CSRP1, PYY, CCL14, SEMA4G, BACH2, TMSB4X, LTBP2, PPIA, RLN2, PROK1, NFATC1, HLA-F, CCL13, CMTM7, CD244, CCL25, IL11RA, CD1D, GPR17, GIPR, MDK, GH1, SOCS3, ANGPT1, PENK, IL31, CD14, F2R, ANGPTL3, MAPK1, CYSLTR2, IL20RA, FGF5, MLN, TNFRSF25, PRKCQ, PRTN3, IL12RB2, UCN3, RASGRP1, IL36R, BMP7, DAXX, C3, PTGER3, KLRC4, HRAS, FABP4, CD86, BLNK, QRFP, FGF8, STAT1, IGF1R, THRA, PDF, TNFSF11, IFNA13, DHX58, PAK2, IL17A, THRB, OSGIN1, CCR7, HSP90AB1, NAMPT, GAL, GRAP2, LEAP2, APLN, AGRP, IFNE, TNFSF12, PLSCR1, INHBA, FAM3D, NFKB1, DEFB127, NR2C2, UBR1, REG1A, DEFA6, PPP3CC, GREM2, PSMD5, EGF, SEMA3A, PLXNA3, RELA, MAPK14, CDK4, PROC, ORM2, IKBKB, LIFR, CD1C

Column: 12967_2021_2952_MOESM4_ESM.xlsx-ssGSEA_cell-Table_S4_Twenty-eight_immune_cells_and_corresponding_gene_signatures
Caption: immune cell gene sets and 17 immune-related pathways that retrieved from previous study [23, 2**4**]  Additional file 4: Table S4. Twenty-eight immune cells and corresponding gene signatures
Genes (767): CD3D, PRDX1, CDA, PSAP, CD300E, LONRF3, IL3RA, TNFRSF11A, HOXA1, TNFRSF10C, HLA-E, IL17A, CD209, CD180, ITIH2, DAXX, CD55, LTK, TMED2, AQP3, CASP5, IL5RA, CD19, CAPZA1, HTR2B, EMP1, CHST12, EXOC6, FRAT2, FCER1G, RCSD1, CYTH1, CSF2, TAGAP, IL12A, NRP1, CCL1, ARHGAP10, HLA-DPA1, IL17RE, ASGR2, TNFRSF17, PIK3IP1, ZCCHC2, MINPP1, CMKLR1, CARD8, KRT23, CREB5, SIGLEC5, CA2, B3GAT1, FZD2, GMPR, CSF3R, CDK5R1, EIF1, KIRREL3, ABTB1, CASP3, CD38, L1CAM, HIGD1A, STAB1, SIT1, ATP5F1A, CD70, STX4, PNPLA6, SELP, FUCA1, CD200, DAPK1, IKZF1, DAB2, TRAF1, FYN, IL26, ADAM12, CD4, CD27, METTL21A, GUSB, CD68, PDGFRL, HSPB6, NPL, RAE1, SLC6A4, DACH1, AHCYL2, KIR3DL1, DLC1, IL32, PDPN, DDX17, CXCL1, CTBS, FCAR, PNOC, PDCD1, UBASH3A, HAVCR1, GPR65, SETD7, PILRA, ATP5MG, UBD, SIGLEC6, PDE4B, GPR137B, IL17F, STEAP4, TIPIN, SH3KBP1, CD109, LILRB5, SP100, CFHR3, FADD, HDC, RPS24, GFPT2, NIBAN3, LRP1, S100A9, IL4R, FZR1, XPO6, MARCKSL1, ST8SIA4, LMNB1, HSPA6, CXCR1, CXCR2, ACTR3, FCRL2, BIRC5, MMP15, PROK2, PTGDR2, PLAU, MGAM, AIF1, SIGLEC1, BASP1, EVI5, ADAMTS12, GPX1, CYP27B1, AHSA1, DLEU7, GZMH, DYRK2, MSRB1, BRIP1, RGS1, CD47, ADGRE3, GNAI1, TOGARAM2, ITGB4, FGF7, SCG2, CSTB, FRMD4A, ENG, CD3G, RUNX2, CRTC3, LST1, GASK1B, CPA3, CTPS1, FASLG, RALB, AKR7A3, FCGR2A, RNF125, CLEC17A, CD37, CEACAM8, BLK, MICA, IL18BP, AKT3, ADCY9, CD48, KIR3DL2, SMAD4, TAL1, ICAM3, C2CD4A, LRRC32, FCER1A, COL5A3, GNG7, TPK1, TNFSF14, PDCD6, PDE6C, GM2A, METRNL, RPS9, MYC, FPR1, GREM2, BST2, DRC2, DGKH, PKD2L2, AQP9, FUT5, FURIN, LSP1, MS4A2, CD59, SPP1, C1orf162, NFKBIA, FABP1, MICB, FCGR2C, KLHL21, NCF1, CD2, HS3ST1, NTRK1, TRAT1, STAP1, DYNLL1, MRC1, CREB3L4, MMD, PSAT1, PRSS23, TREM2, HLA-DQA2, CAMTA1, RTKN2, RAB1A, LTC4S, FCGR3B, PARVG, CNPY4, SDCBP, CSE1L, C5orf15, DAPP1, SLC18A2, EZH2, F13A1, KLRC1, HLA-DOB, RBMS3, IARS1, GZMA, GABARAP, ITGB1, C3AR1, TRADD, TXNIP, OGT, KIF11, MFAP3L, PLEK, CRTAM, ITGA9, CLEC9A, BACH2, RNF141, ICAM2, STAT5B, TREM1, CD79B, CTSZ, LILRA5, CD14, CFL1, FOSL1, LCK, GEMIN6, SPIB, ELMO2, IL2RB, LRRC42, CD53, BBS12, ATP6V1A, TFEC, SERTAD2, HIVEP2, SLAMF9, CD151, CETN3, CCL5, FCRL1, CD63, CLEC1A, BMI1, C1QB, CD84, CSF1, CNR2, CR2, IL17C, SIGLEC14, COL23A1, FGF18, CD1D, FLT3LG, DDX55, IGF1, HRH1, CFLAR, HSD11B1, SLC35B3, FCRL6, PGGHG, CCL3L1, FERMT3, PDIA4, COX7A2L, STAC, NME8, LGMN, HVCN1, BST1, CASQ1, RPL37A, HAL, KDM4C, CTSS, DOCK9, CCR7, ZCRB1, REPS1, TCL1A, DAZAP2, GPT2, KRT86, FCN1, SYNM, CSTA, MAN1B1, EXOSC9, VNN2, CREB1, ITGB2, GPRC5C, ABCD1, FCGR1A, CYLD, CDC7, PSMC4, FABP5, ATP10D, CD300LF, PRC1, GPR27, ACTN4, ENPP1, GLUD1, FES, ERBB3, SOX5, ACAP1, ETS1, MPZL1, ADA2, CD52, NRP2, VNN1, HUNK, CCR5, AICDA, CYRIA, KNTC1, CDC25C, DHFR, FGF2, HAPLN3, NKG7, IRAG2, IL23A, MYL6B, RGS16, SIGLEC9, F12, CPM, SH2D6, RAB27B, HEY1, PTGIR, CCL18, GPR183, HELLS, CNR1, GDE1, SKAP1, CD69, MDH1, IVNS1ABP, FOSB, S100A8, CCT6B, GZMM, CENPF, CLIC2, CFP, CEACAM3, CD72, TREML4, KLRG1, CTSG, FCRLA, ABCB1, LDB3, CNPY3, AHNAK, CDH3, MICAL3, C1QC, BCL6, DNAJC12, HLA-DPB1, DUSP6, ABHD3, TYRO3, LIPA, RNF128, CD101, GATA2, CCL4, DARS1, ATP5F1B, HK3, GRIN1, NCR1, BCL11B, DBNL, GIPR, ITGA2B, NCOA4, CAVIN2, AHCYL1, STAT5A, ABAT, ADGRE1, NUCB2, CXCR6, IFI16, CLCN5, OFD1, PDCD1LG2, ANKRD22, ALOX15, KIR2DS1, ARHGAP15, RNASE3, KLF5, KIR2DL1, RAET1E, HDGFL2, MS4A1, RRAGD, ANK1, CDH2, ADAMTS3, SNURF, PTGS1, IGFBP5, CCNA2, GRB2, CD6, NFATC2IP, LCORL, IL10RB, CLIC3, CAPG, ATM, MPL, ILDR1, DPP4, NR4A3, GLS2, NUF2, TNIP2, TRAF3IP2, MAPK7, THBD, SLC25A37, RETREG1, KIR2DS5, CCDC88A, WNT5B, ITGAM, KIR2DL2, ZEB2, SIGLEC10, TLR8, AKNA, GAB3, CD22, EXO1, SFXN3, SORL1, CSF2RA, ABCA1, RYR1, BIRC3, FCGR3A, HS2ST1, BCL2L1, DUSP14, MS4A6A, SELE, SPCS3, HLA-DMB, C1GALT1C1, IFITM2, BTN3A2, ITK, PHRF1, CSNK2A2, DLL4, FOXP3, HSPA4, COL4A4, FBXO30, CCL13, RDX, IL21R, CRTC2, ACTG1, MC5R, B3GALT2, CYBB, CCR9, RETNLB, CD36, CCR2, C5AR2, TIGIT, TNFRSF1A, AIM2, FN1, GPSM3, DAB1, AMPD2, OSBPL1A, SIGLEC7, GPR25, SMCO4, FST, TNFAIP2, HNMT, CD3E, B3GALNT1, CHST15, IL17RC, CD207, SELL, FPR2, CLEC7A, S100A12, RRP12, TSLP, CD83, C1orf54, TIMM13, F11R, ASGR1, CCL20, UPP1, GNLY, ITGA4, BZW2, DAPK2, PQBP1, USP9Y, CCL23, KRT80, CD302, ENC1, UQCRB, TACSTD2, NCAM1, CDC5L, MNDA, APOBEC3A, ELMOD3, ACP5, VCAM1, TEX264, ITGAL, ANXA5, KIR2DS2, DPYD, LAMP2, ALDH1A2, DEPDC5, PKM, MARCO, ULBP1, FKBP4, IGF2, RNASE2, CCNB1, GSS, FSTL1, SIRPG, CD86, YBX2, PORCN, ALDH9A1, MOCOS, CLEC10A, MAGED1, GBP3, CCNA1, LAIR2, IL34, ISM2, ENTPD5, HLA-DQA1, GATA3, LIME1, SRA1, ATP6V1B2, CCL21, CBX6, SLC15A3, CRYBB1, KLRF1, ARHGAP25, FCGR2B, KLHL7, CCL14, CDHR1, LAMC1, HDAC9, XRCC6, ACADM, CYP27A1, ST3GAL6, TBX21, SAV1, CCL3L3, BTN2A2, ASB2, SIGLEC8, CALD1, DCAF12, PTGES2, SEC14L1, RUBCN, RAB38, MBP, LAMP3, CCL26, CD160, FCRL5, TOX4, CXCR4, ADRM1, NCR2, GZMK, PTGS2, CMA1, ALDH3A2, FUT4, TMPRSS3, MMP25, ESCO2, BTNL8, C2CD4B, DOC2B, GLIPR1, CLTB, IL17RA, CD7, WIPF1, S100A4, P2RY14, TREML1, PTGER2, EMP3, PELO, SIK1, CD33, INKA2, NDUFB9, CHRM3, CD96, KIR2DS4, SAMSN1, IRF1, RPS7, ALCAM, NOTCH3, VIM, TRIB2, KANK2, TMBIM6, CTSD, NOS2, P2RY10, CLEC4A, TLR9, GSTA4, CDK5, RHOA, AMT, ADAM28, CLEC5A, MAK, COL4A1, SLC7A7, EGR3, PLA2G4A, ATIC, CSF1R, SLA, INPP5F, ZAP70, AXL, ADAM8, P2RX5, MLST8, DUSP2, IDH3A, ARL1, RARA, FTL, PHLDA1, EIF3M, TNFRSF6B, CSRP2, FCRL4, FCRL3, BCL2, EIF4A1, APOL3, NOL11, CEBPA, LGALS1, UPK3A, IGSF6, IFT80, MMP12, NAA16, GPR18, CDKN3, CD8A, THUMPD2, KIR2DL3, IL1RN, FFAR2, CLEC4C, SIRPA, CD40, CD300LB, PTRH2, NEFL, GATM, UBA52

Column: 12967_2021_2952_MOESM7_ESM.docx-0-Metabolic_genes
Caption: involved metabolic pathways, and the details of the formula are presented in Additional file **7**  Additional file 7: Table S7. Metabolic pathways and LASSO coefficients of candidate genes used to build the MRS
Genes (12): INHBB, POMT1, PLCE1, NHP2, PLA2G4D, DDX52, NPR2, OGDHL, ABCD4, LIPG, RPS25, PSME1
